Paper: PMC11941123
Source: Rummagene, which extracts columns of genes from supplementary tables. Genes are given as human symbols even where the study used another organism, and not in the table's order.

Column: cells-14-00442.nxml-Table_1-Yeast
Genes (15): ABCB7 CIAO1 CIAO3 FDX2 FDXR GLRX3 HSCB HSPA9 IBA57 ISCA1 ISCA2 MMS19 NDOR1 NFS1 NFU1
